Source: Rummagene, which extracts columns of genes from supplementary tables. Genes are given as human symbols even where the study used another organism, and not in the table's order.

Genes (91): OCEL1, ZNF41, PLPPR3, WDR88, KLHL13, PDK3, EPS8L1, R3HDM4, MTMR4, ISM1, MAP3K10, SAFB, NNAT, HEXIM2, SMPX, ST8SIA3, SPRY3, SLC23A2, CHIC1, PPFIA3, RNF215, RBFOX2, YWHAB, CYB561, ARHGAP44, TK1, VAPB, ARL17A, VSTM2L, ZSWIM9, HDHD2, USP11, KCNS1, SLC7A4, CSNK2A1, TMEM97, IER2, IL17RA, IL34, CALB2, CHODL, VAMP2, BORCS8, WFDC2, TMEM185A, SYAP1, PDXK, SNPH, NCAM2, MADCAM1, BMP2, RANGRF, PSMD3, TMX3, MAGED2, PRPS2, MCAT, FMNL1, ALG12, MLX, SEPTIN3, BFSP1, SPAG4, TUBG1, KCNJ14, RIT2, ZNF134, RAB26, FAAH2, EIF3L, XRCC1, MPPE1, MAP2K4, FAM156A, MMP24, PLD3, PKNOX1, CRHR1, PNMA6F, ATP9A, EPB41L1, RAB39B, THUMPD1, ACE, NDUFAF5, SIPA1L3, ZNF223, SUGP2, ZNF526, SLC66A2, ZNF829
Column: elife-70779-fig8-data2.xlsx-Raw_enrichment_results-Unnamed_1967
Caption: of the adjusted p-value of each term. See also Figure 8—source data 1 and **Figure 8—source data 2**  Enrichment results of the genes in the consensus module (colored ‘turquoise’)

Genes (91): NEDD4L, PIGT, ZNF41, ACOT8, SPTBN4, ZFY, BABAM1, CDS2, ARHGAP44, RBM12, REXO5, ARMC6, HCN2, SPPL2C, NDEL1, AZU1, TMEM191C, CACNG2, GNAS, GLRA2, TRO, PNCK, TOMM34, SEC14L4, SRXN1, CTIF, ADAMTS5, MOV10L1, VSTM2L, TTI1, CASKIN1, MAP3K14, ZFP64, DYNLT3, RETREG3, AIRE, DLGAP4, SYT4, MACROD2, RRP7A, VAC14, TTLL12, CACNA1A, NSF, PHLPP2, TMEM121B, U2AF1, NDUFAF5, ZNF585A, POLR3F, CYTH2, PGS1, UQCC1, RBFA, WDR44, NCAM2, AFG3L2, LRP3, PFAS, PPP1R12C, RLIM, FGD1, ACE, CCDC47, NCAN, DPF1, DOK6, HSD11B1L, FKBP1A, SYN1, MBTPS2, HSFX1, ELAC2, MSL1, IRGQ, FMNL1, TMLHE, VMA12, ZNF233, GSK3A, TMX4, TUBG2, TTC9B, SLC17A7, PPM1E, POLR2E, TMEM143, SLC16A8, NHS, ARHGEF9, ZSCAN1
Column: elife-70779-fig8-data2.xlsx-Raw_enrichment_results-Unnamed_1968
Caption: of the adjusted p-value of each term. See also Figure 8—source data 1 and **Figure 8—source data 2**  Enrichment results of the genes in the consensus module (colored ‘turquoise’)

Genes (90): PCSK2, ZNF821, COX10, ZNF180, SLC24A3, APP, WNT3, CATSPERG, TUBA8, AP1S2, ZSWIM3, KCNS1, GH1, TM6SF2, PRMT1, NUMBL, LDAF1, ABHD8, PLCB1, CRHR1, MAMLD1, AMER1, CBARP, CD226, DYM, MLST8, SPAG4, USP51, TUBG1, MAGEH1, CHGB, ACOT9, PANX2, BAIAP2L2, ZNF875, CYP24A1, LONP1, ATP6AP2, ELAC2, PHF20, MPPED1, UBE2L3, ARK2N, CALB2, PVALB, CEP76, MED16, SARM1, SLC32A1, CCNP, SIRPA, SPRY3, RAI2, NDRG3, HEMK2, CIC, SYT5, SLC35E4, ZSCAN18, SCRT2, ACOT8, POLRMT, PACSIN2, EDN3, MAP3K14, LMTK3, SYNGR4, KCNN4, SYN1, ZSWIM4, ADNP2, ZCCHC12, TIMP2, CCR10, KCNH6, ELK1, RRP1B, MYH10, PDZD4, NEXMIF, TTI1, GPI, TRPM2, GRP, RAPGEFL1, TRIM37, SLC25A42, RANGRF, MACROD2, LRRC37A
Column: elife-70779-fig8-data2.xlsx-Raw_enrichment_results-Unnamed_1969
Caption: of the adjusted p-value of each term. See also Figure 8—source data 1 and **Figure 8—source data 2**  Enrichment results of the genes in the consensus module (colored ‘turquoise’)

Genes (89): USP51, C2CD4C, ZNF569, RNF152, PVR, BMP2, ZFY, SEH1L, CRYM, PSMD7, KCNJ4, GGN, CRHR1, UBQLN2, TTLL1, DNASE1L1, MLLT1, DSN1, PALM3, SMG8, FGF22, LRRC37A2, ZNF329, DLGAP4, RCVRN, SUMO3, STK35, YJEFN3, WIPF2, HS3ST3B1, SYAP1, DOK5, PGRMC1, B9D2, NDEL1, PPP6R1, SLC32A1, NAA20, PLD3, CCT8, SPPL2C, ARK2C, PCSK2, FTSJ1, PLCB4, PAFAH1B3, TMEM191B, PGP, ADAMTS5, DENND6B, SULT4A1, OSBP2, ASB12, SCML2, EIF2S3, DDX3Y, TUBG2, ACTR5, MAGEE2, CPT1C, EFNA2, YPEL1, R3HDM4, CASK, FAM110A, SYS1, LIPG, CTSA, GRIN2D, COX10, KCTD17, CNTNAP1, PDXK, RTTN, CD99L2, BORCS8, LSM14B, SCN4A, CANT1, PHLPP2, PDCD2L, LYPD5, RPRML, ZSWIM3, RBM12, BFSP1, CCDC47, DDA1, SULT2B1
Column: elife-70779-fig8-data2.xlsx-Raw_enrichment_results-Unnamed_1970
Caption: of the adjusted p-value of each term. See also Figure 8—source data 1 and **Figure 8—source data 2**  Enrichment results of the genes in the consensus module (colored ‘turquoise’)

Genes (88): RBBP7, AP2A1, GAS7, LAMP5, MYH10, NOP56, MAPK1, JOSD1, ATP6AP1, ZNF821, HS3ST3B1, CTSA, GTPBP3, KISS1R, CBLN2, TIAM1, KCNJ14, SPPL2C, CBLN4, GH1, BECN1, CBX8, GLG1, CCR10, GATD3, LRRC37A3, ZNF286A, PDZD9, PRRG3, PORCN, ZNF45, ADARB1, KPNB1, MYO5B, PIGS, PWWP3A, PPP6R2, HEMK2, PDHA1, MAGEE1, SPIN3, PHF20, PPP1R16B, IL11, UTY, CRNKL1, BFSP1, SPHK2, ZNF181, TMPRSS6, SS18L1, RNMT, PSPN, DGCR6, CILP2, ATP1A3, MCAT, YPEL2, KRABD4, BLCAP, TMX4, RNPS1, CDC6, PALM, ZNF570, NDRG3, UBQLN2, SPRED3, SHC2, ZNF335, HIPK4, DRG1, PDK3, MAPT, PRR19, ZNF544, PIGT, NCAN, PRKACA, ST8SIA5, POLR3F, RSPO4, ZC4H2, PNPLA5, ARL17A, TOMM40, NKRF, TNFRSF11A
Column: elife-70779-fig8-data2.xlsx-Raw_enrichment_results-Unnamed_1971
Caption: of the adjusted p-value of each term. See also Figure 8—source data 1 and **Figure 8—source data 2**  Enrichment results of the genes in the consensus module (colored ‘turquoise’)

Genes (90): ATF5, ZC3H12B, TBKBP1, TAB3, SCN4A, NNAT, SLC12A5, EEF2K, ZNRF1, CAPN12, NETO1, PAK5, SLC25A41, TBC1D25, APC2, REPS2, PTPRA, MAPT, HAPLN4, GABRQ, GRIK5, UBE2S, ADGRL1, ZNF286A, DGCR2, PNPLA3, ZNF222, SPIN2B, TTLL12, DBP, UNC13A, ALDOC, PTGES3L, MADCAM1, CFAP61, POLR2E, POLR3F, PLCB1, ABCA3, SPIN3, EPB41L1, HDHD2, SEPTIN6, EIF4ENIF1, WFDC2, CDK16, PSMD7, CACNG4, FAM209B, MISP, NPTXR, CBX4, HUNK, HRH3, SACK1D, DHX40, SBF1, SRC, SEC23B, ERVK3-1, RWDD2B, PPM1F, TMEM145, TMEM74B, TTC19, UBL4A, DDX3Y, WNT3, ZNF30, RCVRN, ELFN2, MBD1, CNTNAP1, AIRE, LRRC37A, ZNF519, CLPTM1, TMSB4Y, ATRX, CYTH2, EBP, ZNF540, PBX4, SPTBN4, SCO1, CDH7, SH3KBP1, KRT222, PCBP3, ZNF335
Column: elife-70779-fig8-data2.xlsx-Raw_enrichment_results-Unnamed_1972
Caption: of the adjusted p-value of each term. See also Figure 8—source data 1 and **Figure 8—source data 2**  Enrichment results of the genes in the consensus module (colored ‘turquoise’)

Genes (87): HCN2, MEGF8, CENPV, SNAP25, INSM1, GEMIN7, LAMP5, TBC1D16, ZNF223, TOP1, ZNF280B, DLGAP4, GRIK1, TTC19, AVP, ZNF14, DCC, CRB3, SAMM50, IKBKG, UPF3B, CCDC106, RGS9, GAS7, CBX6, FAM222B, HAP1, NHS, CLTCL1, CDH22, SLC24A3, VSTM2L, WDR13, SUMO3, PTGR3, RPRML, KDM5D, MIS18A, EIF1AX, PDXP, CABLES2, ESCO1, CACNG1, MAPK8IP2, GLG1, LTBP4, ARL17A, MPPED1, PISD, CCNF, HNRNPL, ZXDB, MRPL10, BLCAP, RAE1, ZFP1, CLTC, LRRC37A, RUNDC1, SLC1A6, FXYD7, POLR3E, TBC1D25, CTIF, LMTK3, SYN1, ZNF574, COL6A1, PJA1, FKBP1A, TM6SF2, INSL3, TMX3, PLK5, SLC12A5, CBARP, ZSCAN22, NSDHL, BECN1, PLPPR3, RPS6KA6, CA11, ACOT8, ZNF473, DYNLT3, ADPRM, RBBP9
Column: elife-70779-fig8-data2.xlsx-Raw_enrichment_results-Unnamed_1973
Caption: of the adjusted p-value of each term. See also Figure 8—source data 1 and **Figure 8—source data 2**  Enrichment results of the genes in the consensus module (colored ‘turquoise’)

Genes (87): GALR1, PAK5, FLOT2, SCO1, LRRC37A2, BTBD3, PRR14L, SLC24A3, EPN1, KCNN1, PSMD12, DEDD2, TUBB4A, ELK1, ZNF287, SCML2, POLRMT, PPP1R37, DSN1, CNFN, PTGES3L, PNMA3, KCNC3, DIAPH2, PROSER3, MBD2, VAT1, GCAT, RMC1, ADAT1, ZNF235, SGSH, RAB22A, NAA20, CBX7, NPEPPS, ZNF93, SHANK3, SULT2B1, RPS6KA3, CDR2, ZBTB45, TP53RK, DYM, TTI1, WDR13, SIRPA, MPP1, NSF, CACNG5, URB1, NAPB, PCSK1N, RTL6, ZNRF1, CENPV, SYTL5, KLHL10, SEPTIN5, MED16, TEDC2, SLX9, DOK6, SIPA1L3, MAP2K4, SP6, GID8, TIAM1, CA4, EGLN2, ARHGEF9, FBXO27, EFNA2, UBOX5, PTPRT, GNAZ, NNAT, YJEFN3, FTCD, SULT4A1, AKAP8, CDH22, FUT1, RNF113A, REXO1, NALF2, ZSWIM3
Column: elife-70779-fig8-data2.xlsx-Raw_enrichment_results-Unnamed_1974
Caption: of the adjusted p-value of each term. See also Figure 8—source data 1 and **Figure 8—source data 2**  Enrichment results of the genes in the consensus module (colored ‘turquoise’)

Genes (87): ADARB1, STK35, SULF2, ZMYM3, RUNDC1, PORCN, APC2, KPNA2, ARL17A, DEPDC5, SYNDIG1, NUP50, CTSA, CCDC144A, KCNG2, VAPB, YWHAH, CNKSR2, RHOXF1, ZNF682, ZNF667, SYNGR1, ATP6AP2, LRFN1, FASTKD5, ADPRM, HS3ST2, SNAP25, ARHGAP44, VAT1L, FGF22, WNT3, PLCXD1, SLC32A1, TCP10L, CYP2A6, SRSF6, GARIN5A, PHLDB3, ANKRD54, BLCAP, BCR, ACLY, TULP2, ST8SIA3, AMER1, SPHK2, PCDH19, TNFSF9, PCSK1N, WIZ, HUNK, PNPO, CHRNA4, TBC1D24, APPBP2, TMLHE, LIPG, VSTM2L, PNPLA5, DHRS13, GNB1L, ZFP1, NKPD1, INSM1, ANKRD29, ZNF287, R3HDM4, SLC35A2, NPHS1, NBR1, CACNG4, RTTN, KLF16, ZNF526, ZNF233, MAST3, TASP1, CDKL5, SLC26A11, CILP2, PNMA6A, PCNT, DPF1, CFAP61, KPNB1, ZCCHC3
Column: elife-70779-fig8-data2.xlsx-Raw_enrichment_results-Unnamed_1975
Caption: of the adjusted p-value of each term. See also Figure 8—source data 1 and **Figure 8—source data 2**  Enrichment results of the genes in the consensus module (colored ‘turquoise’)

Genes (90): CYP2A7, NONO, ADAT1, PRR15L, BCAS3, GNAS, AP1M1, TBC1D25, NOP56, MGAT3, ELAC2, SLC35A2, TTI1, TMEM255A, CCDC144A, PIM2, CDYL2, INSM1, ZNF285, PNPLA3, ACTR5, ZNF335, PALM, NDUFAF5, YWHAH, TTC39C, CSNK1G2, ISM1, MCOLN1, ARL4D, SLC66A2, NEDD4L, VAT1, IL17RA, PLK5, MYO5B, SYNJ1, KISS1R, EPS15L1, ZFP28, PIK3R2, RFPL2, L3MBTL1, USP31, RPRML, TBKBP1, SEZ6, ASMTL, ARSG, ZNF385C, ZC4H2, NNAT, SLC2A11, DBP, GSK3A, ZC3H12B, APMAP, SPINT2, ATP6V0C, KLHL34, TMEM35A, NRSN2, SPRY3, LZTS3, ZNF66, CBLN2, KIRREL2, TOX2, PLD6, TIMM50, EIF3L, PNMA6F, PBX4, NAPB, MIS18A, NSF, ENDOV, KCNQ2, PCBP3, RTL10, MAP2K4, PDHA1, SIRAL2, PSMD12, CASK, DHDH, ASPDH, KCNB1, BLOC1S3, ZNF575
Column: elife-70779-fig8-data2.xlsx-Raw_enrichment_results-Unnamed_1976
Caption: of the adjusted p-value of each term. See also Figure 8—source data 1 and **Figure 8—source data 2**  Enrichment results of the genes in the consensus module (colored ‘turquoise’)

Genes (88): RAB3A, BTBD2, EPS15L1, B9D2, DDRGK1, NPTX1, PPP1R16B, DUSP3, CAMSAP3, GRP, CABIN1, TRIB3, ARHGAP44, TASP1, ATP2B3, NETO1, NAPB, SLC35E1, PTPRA, SLC16A8, SAMM50, RTL5, MISP, SMPX, GIT1, PLD6, ZNF470, FLCN, OTUD5, C1GALT1C1, WNT3, TULP2, CIC, EARS2, PTGIS, KPNA2, SLC32A1, B4GALT5, ZNF229, SSTR2, URB1, GTSE1, AR, ASMT, ZNF14, SLC12A5, XRCC1, SELENOV, ZFY, NFE2L1, GDAP1L1, RBFA, PDPK1, ZNF521, COL6A1, MIEF1, ENTPD6, VAT1L, WDR13, SLC9A7, KPNB1, LHB, EXOC3L2, MBD1, POLR2E, SYNDIG1, LRFN3, MACROD2, SYN3, NBR1, DRP2, ARVCF, DNAJC28, REXO1, EDN3, KCNH4, VSTM2L, CATSPERG, METTL2A, ZNF430, COX10, TOX2, EEF1A2, MRPL10, PEX26, CENPN, SH3KBP1, LRRC4B
Column: elife-70779-fig8-data2.xlsx-Raw_enrichment_results-Unnamed_1977
Caption: of the adjusted p-value of each term. See also Figure 8—source data 1 and **Figure 8—source data 2**  Enrichment results of the genes in the consensus module (colored ‘turquoise’)

Genes (89): DNAAF9, B4GALT5, GGN, FTCD, FLRT3, PCSK1N, CACNA1I, EID2B, ARL4D, FLCN, LSM14B, CITED1, TMEM191B, FITM2, CDH22, ATP6V0A1, RNF152, ELAC2, SYNJ1, RPTOR, TLK2, MAP7D2, LARGE1, ZNF835, CBARP, TTI1, TIMM8A, ADNP2, ACTR5, MPP3, MARK4, PLPPR3, CLEC4G, SACK1D, HS3ST3B1, SHANK1, ARSG, STMN3, MED26, AP3D1, ARSL, SKA1, COG1, CSNK2A1, TANGO2, SYNE4, SP6, MED9, ZNF180, UBOX5, TBKBP1, PARVB, SPATA2, GRIA3, TAF4B, APMAP, NALF2, NDUFAF5, ZNF208, LHB, GRIK5, PTGR3, ZNF93, TBC1D22A, SLC35E1, TMEM184B, PJA1, RPRML, PYGB, PAFAH1B3, CDK16, EFCAB5, GDAP1L1, IRGQ, EIF2S3, SSBP4, ZG16B, GART, CDYL2, TFE3, PDZD4, ADORA2A, SYNDIG1, UBFD1, LIN7B, KCND1, UBE2Z, KLF16, CMIP
Column: elife-70779-fig8-data2.xlsx-Raw_enrichment_results-Unnamed_1978
Caption: of the adjusted p-value of each term. See also Figure 8—source data 1 and **Figure 8—source data 2**  Enrichment results of the genes in the consensus module (colored ‘turquoise’)

Genes (89): ATRN, BAIAP2, TOM1, SS18L1, PCSK2, CAPN12, FLYWCH1, NANP, SSTR2, NALF2, DCC, NLGN4X, EFNA2, BCAS4, SHISAL1, RAB37, KCNJ4, ARMCX1, LIN7B, COX10, ZNF304, TAFA5, FASTKD5, ENTPD6, KCNN4, SRXN1, PHOSPHO1, IFNAR1, SLC32A1, MED26, TNFRSF11A, CCDC120, JSRP1, TOMM40, CLIP3, TANC2, RASD2, APMAP, USP11, DNAJC5, KCNE2, ZNF286A, TMEM59L, CCDC188, C19orf73, MACROD2, DCTN5, AZU1, KCTD1, MRPL10, MED9, PRR36, DUSP3, CENPN, TTPAL, FITM2, TP53RK, DYRK1B, UPB1, ADSL, COASY, OTUD5, SLC6A4, DGCR6, TMEM38A, GALR1, PABPC1L2B, MPP2, USP9Y, ZNF682, DLG3, CDH13, C2CD4C, ERCC2, PPP1R16B, KLK5, PRR19, TOP1, SPATC1L, ZNF91, RAI1, PDK3, CSNK1G2, L1CAM, XIAP, PNPO, KPNB1, EIF1AX, ZNF574
Column: elife-70779-fig8-data2.xlsx-Raw_enrichment_results-Unnamed_1979
Caption: of the adjusted p-value of each term. See also Figure 8—source data 1 and **Figure 8—source data 2**  Enrichment results of the genes in the consensus module (colored ‘turquoise’)

Genes (88): ARMCX3, TMEM38A, MPP3, XK, COG1, CYB561, LZTS3, POLR1G, ALG12, DLG3, PYGB, CDH7, SLC25A17, GEMIN7, BTBD2, DGCR2, MBD2, BFSP1, ENTPD6, RTN4R, FLRT3, SP6, APC2, HNRNPL, TOM1L2, NF1, KCNG2, SULF2, PRR15L, ZNF529, KLHL26, JOSD1, PSMC4, ZNF223, CHP2, NUP50, FAM110A, KCND1, DCAF12L2, DNASE1L1, PVALEF, PCNT, DEDD2, RAI1, CHAF1B, RBFOX2, SHC2, LSM12, NXPH3, NONO, LINGO3, PABPC1L2A, TOP1, ZNF512B, C19orf73, PTPRT, PPFIA3, ZNF41, TBKBP1, NECAB2, ZNF749, HRH3, WDR45, GART, RASD2, SERINC3, SGSM1, VSTM2B, STS, SIN3B, MLX, ACTR5, KLK7, MED16, KREMEN2, ADISSP, TPX2, TGFBR3L, ZNF626, CMIP, CNKSR2, CDH2, ADNP, DDX3Y, TMEM145, KCTD2, HS3ST3B1, TTC19
Column: elife-70779-fig8-data2.xlsx-Raw_enrichment_results-Unnamed_1980
Caption: of the adjusted p-value of each term. See also Figure 8—source data 1 and **Figure 8—source data 2**  Enrichment results of the genes in the consensus module (colored ‘turquoise’)

Genes (87): L3MBTL2, PNPO, PPFIA3, SAMD10, ZNF66, NFE2L1, MEGF8, MOCS3, GRK3, DDRGK1, RAB37, SP6, R3HDM4, RSPO4, PKMYT1, CACNA1F, IL17RA, ZNF526, RETREG3, GTSE1, CHIC1, PPP1R16B, MADCAM1, PKIG, MAGIX, HOMER3, SHROOM2, SLC38A8, LRRC37B, ZNF382, B4GALT6, PCSK2, KLHL34, ATP6AP1, ARMC7, SNAPC2, TMPRSS9, TSPAN7, CABLES2, KLK10, SYN1, SIN3B, MPP2, FOXRED2, RAB27B, TOM1L2, DNAL4, NHSL2, CDC25B, PRKCB, KCNB1, SMARCA1, ZNF235, ZMYM3, FOSB, ZNF546, NANP, SRSF6, KAT14, SLC17A7, CLTCL1, CDH13, OCEL1, ZNF772, SIM2, ACE, CENPV, C19orf12, GRIPAP1, G6PC3, FSCN2, NKPD1, PYGB, XKR7, SPOP, PTPRT, PLK5, ZNF74, GID4, TMX3, UTY, SLC5A3, ZNF286A, SLC66A2, FBXO27, MOV10L1, AP3D1
Column: elife-70779-fig8-data2.xlsx-Raw_enrichment_results-Unnamed_1981
Caption: of the adjusted p-value of each term. See also Figure 8—source data 1 and **Figure 8—source data 2**  Enrichment results of the genes in the consensus module (colored ‘turquoise’)

Genes (89): CACNG2, ABHD8, SYP, AP5S1, RANGAP1, ZNF549, PTGIS, POLR3F, KCNE2, RHOT1, TTC19, CNFN, RTL5, TMSB15A, SACK1D, SUGP2, MBTPS2, FADS6, KCNK15, ZNF780B, BLOC1S3, LRFN1, HLCS, ELK1, BFSP1, OCEL1, DNAAF9, ST8SIA3, TUBG1, CASK, HCN2, ZNF285, SCARF2, SLC16A2, PANX2, NPTXR, PPP1R3F, L3MBTL1, GDI1, ARHGDIA, SCAF1, TM9SF4, UBE2Z, REXO1, CLDN6, CCNE1, NFE2L1, HDAC5, ZNF430, KCNH6, ZNF567, LSM12, KISS1R, TCEA2, GINS1, SEPTIN5, TPX2, RIMS4, IGLON5, NONO, HCCS, SLC17A7, TMEM121B, TMSB4Y, DOK6, GID8, RBFA, JPT1, GID4, C20orf202, PNPO, RTN2, SRSF6, GAREM1, SEZ6L, FAM117A, CACNG3, OCRL, CTXN1, CERK, TFE3, ZNF287, NECAB2, KCNG1, JSRP1, GNG7, GSK3A, MBTPS1, DRG2
Column: elife-70779-fig8-data2.xlsx-Raw_enrichment_results-Unnamed_1982
Caption: of the adjusted p-value of each term. See also Figure 8—source data 1 and **Figure 8—source data 2**  Enrichment results of the genes in the consensus module (colored ‘turquoise’)

Genes (89): CHRNA4, DRG2, PANK2, CCDC47, PHLDB3, NHSL2, ZKSCAN2, UBL4A, SLC38A8, OPRL1, HROB, PTCHD1, MSL3, KLHL22, TOP1, ZNF630, CCDC144A, PEX26, SCAF1, USP27X, POLR2E, MAFG, ABHD8, PPP1R3F, PRR15L, RLIM, RTTN, KAT7, DDA1, ATRN, KRABD4, MYO15A, TOMM34, RBBP9, OPA3, UBE2Z, B4GALT5, KCTD17, BICDL2, TOX2, ADNP2, CBX6, ASPHD2, PRMT1, XKR7, TSHZ3, CIC, TUBG2, NOL4, ELFN2, KIF3B, ZNF780A, DYRK1A, PHOSPHO1, ELAVL1, PPP6R2, TIMM50, GNB1L, ZNF714, ZC3H7B, ARMC6, RHBDL3, G6PC3, HSDL1, ZNF416, XPNPEP2, GGA3, TBC1D22A, ATP9A, GPRASP2, YWHAB, SIM2, CCDC120, NEDD4L, NANP, KLF16, VSIG10L, ZNF229, DIRAS1, CENPV, KCTD2, ZNF829, SNPH, LINGO3, CITED1, POLR3F, POLRMT, L3MBTL1, EXOC3L2
Column: elife-70779-fig8-data2.xlsx-Raw_enrichment_results-Unnamed_1983
Caption: of the adjusted p-value of each term. See also Figure 8—source data 1 and **Figure 8—source data 2**  Enrichment results of the genes in the consensus module (colored ‘turquoise’)

Genes (88): PRMT1, SELENOV, RTL5, ZNF575, UTP14A, C20orf203, THOP1, ASB16, GRP, HS3ST4, USP27X, NEXMIF, SPATA2, ELFN2, CBARP, TUBA8, ANKRD27, SBF1, CSNK1G2, CBX7, MAP3K10, TAFA5, MAPRE2, ZIK1, GRB2, C2CD4C, MAGIX, CPT1C, ZNF213, ZNF287, PLD6, NFE2L1, SEC23B, TOMM34, MBTPS1, RNF24, PHOSPHO1, ZNF585A, HDAC5, KCNJ6, ADAD2, ZFP64, G6PD, CBLN2, MYADML2, HPS4, NAP1L2, RTL10, C17orf75, SLC9A7, MCTS2, SLC25A42, FKBP1A, FRMPD4, PDXP, CCR10, HAS1, QPCTL, KIF3B, KCNS1, ALKBH5, TEF, GDAP1L1, ZNF180, PORCN, PAFAH1B3, GH1, GTPBP3, DYRK1A, ACOT9, KCNQ2, ITGA3, TMPRSS9, NXPH3, DDA1, ZNF208, ADISSP, PI4KA, PTPRT, BEX1, MYO15A, LOC102724594, ADAMTS10, NUDT10, TOX2, FGF22, ARMC7, MARK4
Column: elife-70779-fig8-data2.xlsx-Raw_enrichment_results-Unnamed_1984
Caption: of the adjusted p-value of each term. See also Figure 8—source data 1 and **Figure 8—source data 2**  Enrichment results of the genes in the consensus module (colored ‘turquoise’)

Genes (88): B3GALT5, SLC25A14, BCAS4, GCAT, PVR, PDK2, CITED1, UBE2Z, SYNGR1, PDXP, JPT1, NUDT10, ZNF317, WFDC1, CHIC1, UNC13A, TMEM191B, PPP2R1A, SYS1, EVPL, XRCC1, PALM, EIF2S3, MAPK8IP2, CPT1C, SLC24A3, RBM11, KDM8, ZNF91, ZNF530, FITM2, ADRA1D, HROB, CDC25B, SIRPB1, EFNA2, SYP, TCEAL1, OR1F1, BORCS8, NAA20, MC4R, CNTNAP1, PRR19, EID2B, C20orf203, PRPS2, FLCN, SPOP, ERCC2, PSMD11, CCDC144A, TMUB2, AP2A1, TPX2, IKBKG, EBP, ZNF554, ZDHHC15, TDRD12, SERPIND1, ARVCF, NXPH3, CYP24A1, GNG7, BTBD2, EEF1A2, ZNF875, MIEF2, FTSJ1, SCN4A, KCNJ6, SLC39A6, DMWD, HSDL1, ALKBH5, DNMT3B, NUDT11, GDAP1L1, TTC9B, SHC2, MN1, ALG12, NETO1, NOTUM, SRSF6, GTPBP3, DESI1
Column: elife-70779-fig8-data2.xlsx-Raw_enrichment_results-Unnamed_1985
Caption: of the adjusted p-value of each term. See also Figure 8—source data 1 and **Figure 8—source data 2**  Enrichment results of the genes in the consensus module (colored ‘turquoise’)

Genes (88): AP5S1, TANGO2, FAAP24, DIRAS1, PITPNB, AP2A1, GSPT2, SLC16A2, PTGR3, RNF152, TMEM145, DKC1, CBLN4, FAM117A, LYPD5, NAA20, CDK5R1, ZNF263, NUDT11, GSG1L, PSMC4, ATXN7L3, XKR7, AP3D1, PIGT, SHANK3, TTPAL, ANKRD54, IGSF5, BECN1, MAP1S, ZCCHC18, UNC13A, GCAT, SAMD14, PDK3, DNMT3B, ARHGAP36, MIEF2, GALR2, CACNA1F, PGK1, FITM2, PLD6, MEAK7, PRNP, MOCOS, LRRC37A3, ZNF551, ADNP, CCNP, PORCN, APC2, MOV10L1, MISP, ZNF556, OR7D2, RAC3, SNAP29, ATF5, ZNF610, DGCR6, SIRPA, MED9, CRNKL1, POLR1G, TRAPPC2, MYPOP, NECAB3, SPOP, PHOSPHO1, TVP23B, ADAD2, SREBF2, L3MBTL1, NRIP1, GGA3, DOK5, NCAN, MADCAM1, ZNF675, ZNF569, TOMM40, STMN3, ASB16, TBC1D25, PABPC1L2B, MGAT3
Column: elife-70779-fig8-data2.xlsx-Raw_enrichment_results-Unnamed_1986
Caption: of the adjusted p-value of each term. See also Figure 8—source data 1 and **Figure 8—source data 2**  Enrichment results of the genes in the consensus module (colored ‘turquoise’)

Genes (89): CLPTM1, HCN2, GALR3, ACR, RADX, ZNF154, ASIC2, TOX2, PANK2, CTSA, ZNF57, THOP1, GALR1, PABPC1L2A, GPATCH1, MAP1LC3A, MAGED1, ZNF473, SLC37A1, RUNDC3A, WFDC2, FOSB, LANCL3, CBLN4, FLCN, PLPPR3, ZNF570, KAT7, STK26, USP10, PCP4, FAM117A, SACK1G, ZNF528, ATF5, P2RX6, MOCS3, CCDC188, PTGES3L, DUS1L, ZNF45, NECAB3, MIEF1, RLIM, GSPT2, WFDC1, NOVA2, JSRP1, PDYN, FHOD3, ZNF546, TIGD7, CFAP61, DNAJC5, TNFRSF13C, KIF3B, SBK1, XBP1, PANX2, PPP1R3F, RGS9, MPP1, GLRA2, RNF157, REXO1, INSL3, TMUB2, ZNF681, HAPLN4, NXPH3, WDR13, AURKA, RPS6KA6, GRB2, MEGF8, EBP, RELCH, USP25, PLD3, MAP1S, SERINC3, EIF3L, SLC23A2, PPP1R9B, DGCR2, TVP23B, TTPAL, ZNF562, RAI1
Column: elife-70779-fig8-data2.xlsx-Raw_enrichment_results-Unnamed_1987
Caption: of the adjusted p-value of each term. See also Figure 8—source data 1 and **Figure 8—source data 2**  Enrichment results of the genes in the consensus module (colored ‘turquoise’)

Genes (89): NEXMIF, KAT7, MEAK7, PLCXD1, USP27X, TM6SF2, CHIC1, TOM1L2, SPOP, TNFRSF11A, KLF16, RIT2, ZNF726, INSL3, ZNF554, MED9, ATXN7L3, KREMEN1, ZNF473, TBC1D25, SLC16A8, HDX, KCNG1, INSM1, AZU1, ZNF335, DENND6B, PRDM15, PKIG, KCNC3, FAM171A2, STK35, ZNF512B, PPP5C, ADSL, ACOT8, FASN, ITGA3, RNF128, SEPTIN5, ZNF77, POLRMT, OR2C1, EVPL, AURKA, CACNG5, GDAP1L1, KCNK15, ZNF534, KIAA0513, XYLT2, SLC7A4, TMEM132E, CDS2, RNF24, CSTF1, ZNF780A, ANKRD54, PHLDB3, ZNF587B, WDR4, SACK1G, RUNDC1, SMIM45, DNMT3B, CHODL, MAP1LC3A, BRCC3, WDR88, MAGED1, KCNG2, PRPSAP1, KCNN1, SULT1A2, LINGO3, GGT7, SHFL, GPC3, AP1S2, ZNF540, ZNF74, B9D1, RTN2, GEMIN7, ZNF235, XK, PCSK1N, MAGED4B, HIPK4
Column: elife-70779-fig8-data2.xlsx-Raw_enrichment_results-Unnamed_1988
Caption: of the adjusted p-value of each term. See also Figure 8—source data 1 and **Figure 8—source data 2**  Enrichment results of the genes in the consensus module (colored ‘turquoise’)

Genes (87): ZSCAN1, ITGA3, RAB39B, MAST3, KCNK15, RASL10A, MED16, ZNF468, PKNOX1, TSHZ2, CSNK1G2, TBC1D8B, RIMS4, RAB22A, MAGEE2, GALR2, RNF112, SLC16A8, CHGB, ASMTL, YJEFN3, MEIOC, MAP3K10, GSE1, SYAP1, EPN3, SLC35A2, FGF22, CSNK1D, TMEM191C, CLCN5, PDK2, FAM117A, B9D1, DYNLT3, LRP3, VSTM2B, TFF3, GARIN5A, RUNDC3A, GSS, SEPTIN3, ZNF174, NCAM2, SCARF2, TTPAL, ZNF556, SLC66A2, TANGO2, VAT1, CDH22, UBE2O, SULT1A1, RAI1, MAPK8IP2, NAPB, PCSK1N, ZNF575, KCNN1, CACNG4, PPP1R37, FAM156A, NOP56, ZSWIM3, MRTFA, CDH7, PNMA8A, USP10, ZNF711, TCEA2, SLC16A2, CSTF1, NECAB3, HPRT1, KCNC3, SPTBN4, GID4, ZNF233, MAGED4B, SETBP1, ZNF830, ADRA1D, TLE6, OPA3, ICAM5, BAIAP2L2, TMPRSS9
Column: elife-70779-fig8-data2.xlsx-Raw_enrichment_results-Unnamed_1989
Caption: of the adjusted p-value of each term. See also Figure 8—source data 1 and **Figure 8—source data 2**  Enrichment results of the genes in the consensus module (colored ‘turquoise’)

Genes (88): ASMT, DBF4B, PBX4, ZSCAN18, BMP2, KIAA0513, UBE2L3, RTN4R, MAST3, ZNF845, PDCD2L, KAT7, GNG7, FAM171A2, MAP1LC3A, MMP24, BAIAP2L2, CACNA1G, TP53RK, SYNDIG1, KCND1, RBFA, PABIR2, SLC47A1, MMP24OS, OPRL1, FOXK2, SHANK3, SIPA1L3, TMEM184B, DRG2, ZNF597, RNF157, TMLHE, FRMPD3, RAE1, PKIG, NKPD1, PDK2, TOM1L2, TMX3, CYGB, RIMS4, PIK3R2, ZNF285, EIF3C, SLC35A2, BTBD2, PALM, QPCTL, ARK2N, CACNG1, CHM, NEFH, TTC9B, U2AF1, RLIM, GSPT2, GARIN5A, KLHL22, FAM156A, PNMA8B, ZNF57, CTSA, R3HDM4, TSPAN7, C19orf12, SLC37A1, IRGQ, PRNP, RBBP7, PTPRA, TSPYL2, C16orf95, LIG3, APP, SLC25A17, VAPB, ASPDH, TCF20, TLE5, NBR1, SAMD14, MAGEE1, CYP24A1, LTBP4, YWHAB, ZGLP1
Column: elife-70779-fig8-data2.xlsx-Raw_enrichment_results-Unnamed_1990
Caption: of the adjusted p-value of each term. See also Figure 8—source data 1 and **Figure 8—source data 2**  Enrichment results of the genes in the consensus module (colored ‘turquoise’)

Genes (89): RRP1B, ACR, KCNK15, PPP1R9B, PRPSAP1, ADNP2, WDR4, ZNF74, PLD3, AP3D1, UQCC1, DOK5, RAB22A, ST13, AKAP10, DIAPH2, NIPSNAP1, GGT7, CA10, ZNF181, YPEL1, LOC102724594, TMEM184B, CCNE1, YWHAB, GRIPAP1, GNA11, NEXMIF, ATRX, ASPDH, NHS, MYO15A, ARL4D, BOLA2, RAB3A, RRP7A, GNRH2, RTL8C, DOK6, ZNF229, KISS1R, MEIOC, SPRY3, SLC23A2, DPF1, ST8SIA5, LRRC4B, JMJD6, ADAMTS5, ARSF, FGD1, ZNF77, ATP6AP2, PRPS1, RAD51D, ZNF335, CALM3, IFT38, BLOC1S3, SULF2, GSE1, DIRAS1, KCNJ4, PIM2, PI4KA, SAMD14, TOMM34, MISP, SPAG4, NUMBL, LYPD5, ZNF544, ADAM11, ITGA3, PSMD12, PIK3R2, GID4, FDX2, ENTPD6, GNAS, ZNF14, FBXO31, MYPOP, TMX4, GPR173, MYADM, APMAP, MAGED1, RAB40B
Column: elife-70779-fig8-data2.xlsx-Raw_enrichment_results-Unnamed_1991
Caption: of the adjusted p-value of each term. See also Figure 8—source data 1 and **Figure 8—source data 2**  Enrichment results of the genes in the consensus module (colored ‘turquoise’)

Genes (89): GSS, HIPK4, USP22, ZFY, TFE3, PACSIN2, EXOC3L2, VAPB, CD226, RBM11, SNAP29, SPINT2, SULT1A4, KCNJ4, KCNS1, C2CD4C, THOP1, RBM12, MAPK1, POLR2E, NLGN4X, JSRP1, PDE4C, SCML2, DUSP3, TOM1L1, MAGED4B, DACT3, ZNF30, KCNB1, NLE1, PLCB1, ENTPD6, TBCD, SMIM10L2B, JOSD1, DNAJB7, PDE4A, PLPPR3, CASK, JPH3, XYLT2, HDHD2, MAGED2, TLE6, DBF4B, MIEF2, APOOL, EGLN2, DRG2, RIMS4, ZNF180, ZSCAN22, SLC12A5, PDK2, NLRC3, SCARF2, TOMM34, MFSD11, SYT3, IGFL4, PKNOX1, C16orf95, ZNF233, KCND1, ZNF93, UBE2O, EDN3, TSPYL2, LRRC4B, HEMK2, AVP, TSHZ3, RAB3A, SPAG4, PPP1R9B, CDS2, CELF5, MAGEE2, PYGB, CBLN4, NF2, PRKCG, EFTUD2, PLCXD1, TSC22D3, KPNA2, PCDH19, PDXK
Column: elife-70779-fig8-data2.xlsx-Raw_enrichment_results-Unnamed_1992
Caption: of the adjusted p-value of each term. See also Figure 8—source data 1 and **Figure 8—source data 2**  Enrichment results of the genes in the consensus module (colored ‘turquoise’)

Genes (88): SMIM10L2A, MCAT, ADAM11, TLE5, YWHAB, SPTBN4, EPN3, ZNF584, TVP23B, WFDC2, CTIF, KLHDC4, L3MBTL2, MARK4, KCNJ12, SHC2, SHANK1, TMEM191C, CBARP, CATSPERG, NPTXR, PTGIS, STRN4, NRIP1, PPP5C, CDKL5, STS, QTGAL, NMT1, AZU1, FXYD7, AP2B1, JOSD1, NPIPB12, GRIPAP1, FZR1, U2AF1, NANP, FGD1, USP51, MPP3, MGAT5B, GNAS, DLGAP4, RWDD2B, FAM156A, CYGB, SSBP4, ZNF285, CCDC120, SLC9A7, ACSL4, COX11, CABP7, ALKBH5, LSM14B, SAMD14, LAMP5, GATD3, CACNG7, XYLT2, CDH22, SLX4, MMP24, B9D2, SYS1, DDX3Y, CDKN2D, UBOX5, DIAPH2, ZNF682, ZNF554, ANKRD27, RBM12, CSTF2, LINGO3, FBXO31, GINS1, CHGB, ASMTL, PDE4C, PPM1F, RAE1, RTTN, KLHL22, MAGEE1, TOMM40, ARSG
Column: elife-70779-fig8-data2.xlsx-Raw_enrichment_results-Unnamed_1993
Caption: of the adjusted p-value of each term. See also Figure 8—source data 1 and **Figure 8—source data 2**  Enrichment results of the genes in the consensus module (colored ‘turquoise’)

Genes (90): TDRD12, EFNA2, UQCC1, TK1, RANGAP1, EPN3, GNA11, USP25, TMPRSS9, CLPTM1, ZNF280B, MPP2, MIEF2, TRAP1, TRMT2B, FASTKD5, RRP1B, CBX6, EDN3, KLK7, PIGT, ZNF556, TFE3, EFTUD2, RASL10B, MADCAM1, PHF20, AIRE, DSN1, ASMT, PNMA8C, HLF, CCDC157, ELL, UBQLN2, FKRP, JPH3, SHROOM2, CLUL1, TTLL12, MFSD12, SYP, SSTR2, LRRN4, UBE2L3, ATP1A3, ACOT8, LTBP4, SS18L1, ZNF626, GGN, CACNA1G, ZNF324B, RTL9, CBLN2, DYM, ACBD4, TIAM1, CACNG8, ERCC2, SSBP4, KLK5, PDHA1, MAZ, NPTXR, RAB22A, CDT1, PI4KA, NANP, CARM1, SACK1G, GPR173, CTU2, XKR7, JMJD6, TOMM34, B4GALT5, TMSB4Y, ATRX, ZNF229, TP53RK, MED16, CDK16, DMKN, MAGED2, PAK5, SLC9A6, PCDH19, PPP1R9B, NOS2
Column: elife-70779-fig8-data2.xlsx-Raw_enrichment_results-Unnamed_1994
Caption: of the adjusted p-value of each term. See also Figure 8—source data 1 and **Figure 8—source data 2**  Enrichment results of the genes in the consensus module (colored ‘turquoise’)

Genes (88): CHODL, ZNF57, TVP23B, R3HDM4, PRRT2, APC2, NUMBL, CACNA1F, CBX7, KLK7, ARSF, FAAP24, NPAS1, PGK1, TM9SF4, TSPYL2, PGS1, SPIN3, RNF215, USP11, PIP5K1C, TMEM35A, LSM12, NMT1, DLGAP4, XYLT2, CLCN4, PNMA8A, WDR45, BLCAP, REX1BD, BCAS4, GEMIN7, YIPF2, BMP2, NETO1, RSPH14, CBFA2T3, ADCYAP1, CA10, MCTS2, KLHDC4, B9D1, FGF13, SH3KBP1, GNG7, MPPED1, MFSD11, KLK10, CACNA1G, CFAP410, LSM14B, ZNF180, SERPIND1, HCN2, NLK, PROSER3, ZNF574, PAK3, PGBDF, TRO, SPRED3, ZC3H7B, SPAG4, CDT1, COG1, ADCY9, HEXIM1, ANKEF1, HUNK, HRH3, SYS1, CELF5, LIPG, POLR1G, VAPB, ZNF324, SULF2, YPEL1, ZSWIM3, ELL, MMD, CBX6, WFDC2, DDRGK1, MBOAT7, PDXK, ZNF66
Column: elife-70779-fig8-data2.xlsx-Raw_enrichment_results-Unnamed_1995
Caption: of the adjusted p-value of each term. See also Figure 8—source data 1 and **Figure 8—source data 2**  Enrichment results of the genes in the consensus module (colored ‘turquoise’)

Genes (89): ADNP, CA10, ZXDB, SULT4A1, LDOC1, TEF, GPATCH1, DIRAS1, CTU2, SS18L1, G6PC3, USP27X, FOSB, KISS1R, HEXIM2, KCNB1, REX1BD, CORO7, TPX2, NCAM2, NNAT, TMEM97, LILRB5, PAK5, FZR1, TJP3, NOG, TOMM40, ZNF407, IGLON5, IQSEC2, GGNBP2, TIMM29, TK1, DRP2, MYO5B, DEDD2, ACOT8, CDIPT, TMEM59L, PPP1R37, DNAAF9, CTSA, RPS6KA6, CBFA2T3, ZNF778, MAGIX, TIMP2, STS, RAB37, PNMA8B, ACBD4, CBX7, PIGT, HCCS, RNF112, TOM1L1, PPM1F, MAGEH1, TIMM8A, NDRG3, LPIN2, RYR1, EGLN2, SNAP29, KIRREL2, MAP7D2, ZBTB45, SNAP25, ZNF77, ZNF41, KLK10, GATD3, GNAZ, POLRMT, EDN3, BBC3, SACK1G, C20orf203, CACNA1G, PLK5, RBM12, ZNF430, CABLES2, SYNJ1, TRPM2, SYNGR1, TRPC5, SEC14L4
Column: elife-70779-fig8-data2.xlsx-Raw_enrichment_results-Unnamed_1996
Caption: of the adjusted p-value of each term. See also Figure 8—source data 1 and **Figure 8—source data 2**  Enrichment results of the genes in the consensus module (colored ‘turquoise’)

Genes (89): B9D2, AMER1, MFSD12, SUMO3, ISM1, DNMT3B, EIF1AX, MAGED2, DGKE, KLHL26, PTGIS, MGAT3, VSTM2L, SYP, DESI1, PTGR3, ZNF280B, POLR2E, APP, CDT1, AIRE, CA10, MBD1, SEC14L6, IFNAR1, HDAC5, P2RX6, BCR, MOCS3, TLE6, MSL3, SHROOM2, DHRS11, HEXIM1, IL13RA2, ZSWIM3, SRC, ZNF526, CALM3, ANKEF1, ARMCX1, RTN2, PGS1, VMA12, CLCN5, TMEM59L, HRH3, WFDC2, SLC47A1, AKAIN1, THOP1, CHRNA4, TM9SF4, CLPTM1, LENG9, COX11, NKPD1, SMARCA4, IGLON5, ZNF714, ELK1, CANT1, MATK, LRFN3, HDX, REXO1, VSIG10L, FADS6, B9D1, ATRN, TOM1L1, CPNE7, USP51, SYNGR1, MAGEC3, PHF20, WDR88, ZNF778, DNAJA3, SEZ6L2, ZCCHC3, PNPLA5, GLA, ZNF335, CAPN12, FGF22, MEIS3, FMNL1, LSM14B
Column: elife-70779-fig8-data2.xlsx-Raw_enrichment_results-Unnamed_1997
Caption: of the adjusted p-value of each term. See also Figure 8—source data 1 and **Figure 8—source data 2**  Enrichment results of the genes in the consensus module (colored ‘turquoise’)

Paper: PMC9005191 (part 138 of 167)
